Paper: PMC4095685
Gene lists read by software from the paper's tables and supplementary files (Rummagene). Names were converted to human gene symbols, whatever the organism studied; row order is not kept.

Column: bcr3684-S3.pdf-1-Gene_symbol
Caption: significant pathways differentially expressed in TβRIII-KD MSL cells relative to control cultures (Additional file **3**)  Additional file 3: Table S1Integrin pathway is among significantly changed signaling pathways in SUM159 TβRIII-KD three-dimensional culture system. Genes were considered differentially expressed and included for pathway analysis if they met a cutoff of |log2FC| >0.5 and FDR adjusted P value <0.05. Pathway analysis was performed by querying against the C2 Canonical Pathways in the Molecular Signature Database (MSigDB). Table S2. Integrin family members in SUM159 cells three-dimensional cultures with TβRIII-KD. Table represents list of integrin family genes from microarray analysis. Genes are ordered based on adjusted P values (low to high). ITGA2 was the top integrin gene with lowest P value (P = 0.003)  Click here for file
Genes (19): ITGA10, ITGA11, ITGA2, ITGA3, ITGA4, ITGA5, ITGA6, ITGA7, ITGA8, ITGA9, ITGAV, ITGB1, ITGB2, ITGB3, ITGB4, ITGB5, ITGB6, ITGB7, ITGB8
